Paper: PMC12041100
Gene lists read by software from the paper's tables and supplementary files (Rummagene). Names were converted to human gene symbols, whatever the organism studied; row order is not kept.

Column: 43032_2025_Article_1793.nxml-Table_1-Target
Genes (6): GAPDH LATS1 LATS2 MST1 NF2 YAP1
